Paper: PMC6537658
Source: Rummagene, which extracts columns of genes from supplementary tables. Genes are given as human symbols even where the study used another organism, and not in the table's order.

Column: fphar-10-00520.nxml--Gene
Caption: studies (Dijkstra et al., 2008; Rogers et al., 2009; Keskin et al., 2016) (see **Table 1**)  Summary of the major findings related to pharmacogenetics factors affecting asthma treatment responseINHALED CORTICOSTEROIDSCRHR1STIP1TBX21GLCCI1T geneFCER2ORMDL3VEGFACYP3A4ANTI-LEUKOTRIENE AGENTSALOX5LTA4HLTC4SABCC1SLCO2B1CYSLT1RCYSLTR2BETA-AGONISTSADRB2ADCY9ARG1ARG2CRHR2THRBSPATS2L
Genes (22): LTA4H, FCER2, ORMDL3, ARG1, ADRB2, CRHR2, SPATS2L, STIP1, SLCO2B1, VEGFA, ADCY9, TBX21, CYSLTR1, CRHR1, CYP3A4, CYSLTR2, LTC4S, ARG2, ALOX5, THRB, GLCCI1, ABCC1
